Paper: PMC1919506
Source: Rummagene, which extracts columns of genes from supplementary tables. Genes are given as human symbols even where the study used another organism, and not in the table's order.

Column: gkm377.nxml--Group
Caption: For example, the split genes from B. abortus 2308 were classified into six groups (**Table 1**)  Classification of split genes detected in B. abortus 2308G1G2G3G4G5G6
Genes (5): CLIC1 PRB3 C6orf47 GPANK1 BAG6
